Source: Rummagene, which extracts columns of genes from supplementary tables. Genes are given as human symbols even where the study used another organism, and not in the table's order.

Genes (9): CD4, PTPRC, CD19, CD8A, NCAM1, KLRB1, CD68, CD33, CD14
Column: table_1.docx-0-Antibody_stain_tetramer
Caption: Click here for additional data file

Paper: PMC4972819
